Gene lists read by software from the paper's tables and supplementary files (Rummagene). Names were converted to human gene symbols, whatever the organism studied; row order is not kept.

Genes (7): ATM, CDKN2A, KRAS, PDX1, SLC39A4, SMAD4, TP53
Column: v1.xml-Table_1-Genes

Paper: PMC4451193
